Paper: PMC10806268 (part 165 of 167)
Source: Rummagene, which extracts columns of genes from supplementary tables. Genes are given as human symbols even where the study used another organism, and not in the table's order.

Column: mmc5.xlsx-h_all_v2022_1_Hs_symbols-Unnamed_1641
Genes (38): ADAM7, AFAP1L2, ARHGEF10, ATF7IP2, BAIAP3, C8B, CALR, CD27, CDH1, DCHS1, EZR, GABBR2, GLIS2, GPR55, H3C3, HAND1, IKBKE, IL18R1, IL33, ITPKC, JAKMIP2, KALRN, KLF4, MYLK2, NR1H4, PHF5A, PPP1R15B, PUDP, RPS6KA5, SMC6, SNX17, SUPT7L, TAF15, TNFRSF11A, TNFSF13, TRIP12, YWHAZ, ZDHHC18

Column: mmc5.xlsx-h_all_v2022_1_Hs_symbols-Unnamed_1642
Genes (38): ACTN2, ALG10, ATP6V1F, C8G, CBR4, CCNB3, CD22, CD28, CHRD, F2RL3, FLAD1, GALR2, H3C6, HMGN3, KDM4A, KIAA0586, KIF2B, MTFR1, NR1D1, NR1D2, PJA2, PNPLA4, PTBP3, RBM8A, RIPK2, RNF135, SF1, SMARCA5, SUV39H2, TCL1A, TDRD3, TNFSF12, TRIM41, VIM, WNT3A, ZNF264, ZNF606, ZNF764

Column: mmc5.xlsx-h_all_v2022_1_Hs_symbols-Unnamed_1643
Genes (36): ACVR2B, ANP32A, CDC27, CER1, CLOCK, CREB3L3, EIF5B, FADD, FGFBP1, FOXQ1, GALR2, GEMIN2, GLP2R, H3C11, LACRT, LMO4, LRBA, NRP2, NUMB, ORMDL3, PIGY, PNPLA3, RAPGEF2, RCC1L, SMARCA5, SPCS2, TKTL1, TNFSF9, TRIM15, UBE2N, USP14, VTN, WDR59, WDR83, ZFP2, ZFP36

Column: mmc5.xlsx-h_all_v2022_1_Hs_symbols-Unnamed_1644
Genes (36): ACOX2, ACVR1, C9, CD19, CDH1, CFLAR, CNBP, COASY, CSRNP2, CUL3, DOCK7, EFTUD2, ENC1, FIG4, FKBP6, FOXQ1, FRMD7, HAND2, IRS2, IST1, KLF4, MED12, MFSD2A, NMI, NRP1, NUF2, PALB2, PSRC1, RIMS2, SLC25A44, SLC7A5, SLIT2, SOX13, TNFRSF14, WAS, ZNF614

Column: mmc5.xlsx-h_all_v2022_1_Hs_symbols-Unnamed_1645
Genes (34): AARSD1, ACOX3, AJUBA, CAMK2A, CD1D, CD84, H3C8, HAP1, HYAL2, INSM2, JAGN1, KLF4, KNDC1, LONP1, MAP3K14, NDST2, NR4A3, OGT, ONECUT2, PRDM6, PREPL, PRORP, PROZ, RBX1, RIPK2, RPL23, TOMM20, TP53INP1, TRIM8, UFD1, ULK2, WNT1, ZFAND1, ZNF74

Column: mmc5.xlsx-h_all_v2022_1_Hs_symbols-Unnamed_1646
Genes (36): ABHD14B, AKAP12, ATRN, CARS1, COPS2, COX14, DCLK3, DDX60L, DENND4B, DNAH11, ELP1, F2RL3, FADD, FBXO31, GPRIN2, H3C12, HDAC3, HMGN3, LBH, LHX3, MKRN3, MYOCD, NOS1AP, NUP58, PPP1R9B, PPP4R1, SEMA5A, SGPP1, SLIT2, SQSTM1, TBX4, TMEM11, TNFRSF8, TUBB1, UMOD, WNT2

Column: mmc5.xlsx-h_all_v2022_1_Hs_symbols-Unnamed_1647
Genes (34): ACP4, ANKRD13A, CAMK4, CARTPT, CASP1, CDC16, CDK1, CNOT12, CNOT8, CSRNP2, ELL, FOXN1, H3C10, IKBKG, KL, LACRT, LITAF, LONP1, MAP4K4, PROM1, RAB11FIP3, RABGAP1L, SEMA3E, SPAG9, SPATA22, SPRING1, TNFRSF11A, TRADD, UNG, WNT3, YBX3, ZNF430, ZNF496, ZNF502

Column: mmc5.xlsx-h_all_v2022_1_Hs_symbols-Unnamed_1648
Genes (33): ATP2C2, BEX2, CAMK2A, CD2, CDK5R1, CELSR1, CHST1, CPNE1, EIF2AK3, ELOVL3, FRMD7, GAS7, GBF1, H3C2, HCAR3, IFT140, KL, NCOA4, NHERF1, NR1H2, PLEKHM1, RAX2, RPL23, SNPH, TBPL1, TFPI2, TPST1, TRIM24, TRIM56, TSLP, TXNDC5, WNT5A, ZNF622

Column: mmc5.xlsx-h_all_v2022_1_Hs_symbols-Unnamed_1649
Genes (32): ADIPOQ, ADPGK, AIP, ALG2, ANKRD13C, ATG12, ATG13, C2CD5, CCKAR, ENDOU, FAM20B, FGF18, GALR3, H2BC12, H4C1, HAND2, MAP3K14, MED25, MYOCD, NHEJ1, NHERF1, PSKH2, PSRC1, RND2, SNCAIP, TNFSF14, TTBK1, VAV1, WNT6, ZKSCAN3, ZNF254, ZNF536

Column: mmc5.xlsx-h_all_v2022_1_Hs_symbols-Unnamed_1650
Genes (34): ADIPOQ, AFAP1L2, ANP32E, APLN, BCL10, C2CD2L, DLGAP5, DPF1, FGF17, HIP1R, IL27RA, MACROH2A1, MAPKAPK5, NEK11, NUP155, PHF5A, PLAA, RCC1L, RECQL5, RNF185, SEC16A, SNPH, SOX7, SP6, ST3GAL5, STARD13, TNFSF12, TRIM25, TUBA1C, TUBGCP6, UCK1, UNK, VAV2, WNT7A

Column: mmc5.xlsx-h_all_v2022_1_Hs_symbols-Unnamed_1651
Genes (35): ADAM15, CD34, CDK10, CLPB, CNOT12, CTDP1, CTR9, EZR, FGF16, FOXP2, GOLGA5, GTF2IRD1, H4C4, HERC3, HTRA3, IL38, ITM2C, LIPG, LMO4, MRPL19, NCOA3, NUDT12, PER2, PIP4P1, PLAA, RAE1, SEMA5A, SLC5A6, TOMM70, TOX, TRIM52, UBA5, WNT7B, ZNF207, ZSCAN16

Column: mmc5.xlsx-h_all_v2022_1_Hs_symbols-Unnamed_1652
Genes (35): ACVRL1, ADAM9, AKAP1, ATG5, ATP5IF1, CAMK2B, FAM53B, FOSL1, GFM1, H4C6, HERC2, HS3ST4, JPT2, LPXN, LZTS3, NFATC2IP, NR1D1, NRIP1, NRP2, OFD1, PARP9, PDXK, PRR5L, RECQL5, RSAD2, SEC24D, SGCE, SPAG9, SPINK7, SYNJ1, TOMM20, TSPYL5, VIM, WNT8A, ZYX

Column: mmc5.xlsx-h_all_v2022_1_Hs_symbols-Unnamed_1653
Genes (35): ACSBG2, ARHGAP12, BTRC, CACNA1I, CAPN3, CCNL2, CLOCK, CSDE1, DELE1, ESX1, FCHSD2, FHDC1, FTMT, H4C12, HS3ST3B1, IST1, MADD, MAPK8IP1, MAPKAPK5, NRP1, PYROXD1, RECQL5, RNASE7, SESN2, SLFN11, SPHK1, SYAP1, TNFRSF14, USP2, VGLL4, VPREB1, WNT10B, ZNF341, ZNF503, ZNF622

Column: mmc5.xlsx-h_all_v2022_1_Hs_symbols-Unnamed_1654
Genes (35): ACTR5, ARID1A, ARMCX2, ATOH8, CACNA1H, CAMK2D, CD36, CD80, CFLAR, CHMP7, CREB3L1, CUL7, CYP7B1, DAP3, DEGS1, H4C11, HS3ST3A1, ITM2C, KLHL22, LONP2, MCU, MKNK1, ORMDL1, PBX4, RAB11A, RAPGEF2, SFXN1, SOX13, SSH2, TLK1, TRIM55, USP13, VTN, WNT11, ZPR1

Column: mmc5.xlsx-h_all_v2022_1_Hs_symbols-Unnamed_1655
Genes (34): ARHGEF2, ATAD5, CACNA1G, CAV1, CCN6, CD86, CDK1, CREB5, DENR, DOCK8, FADD, FIZ1, FYRD1, HOMER3, HS3ST2, LOXL3, MAGED1, MANF, MTMR2, NME5, ORMDL1, ORMDL3, PIP4P1, POM121, RIMS2, SCIN, TRRAP, TSSK3, UMODL1, USP10, WAS, WNT2B, ZMIZ2, ZNF34

Column: mmc5.xlsx-h_all_v2022_1_Hs_symbols-Unnamed_1656
Genes (35): BCO2, CACNA1I, CAMK2D, CASK, CCN4, CD70, CHRNA6, CREB3L3, DDX21, DRC2, FARP2, H4C3, HAND1, HOMER2, HS3ST1, KMO, LAT2, MPND, NFE2L3, NUAK2, ORMDL3, PAGE4, PICALM, PPM1D, RGN, SERPINB12, SLBP, SNAP91, TNFRSF18, TP53INP1, TRIM14, TRIM41, UBXN8, WNT9A, ZNF436

Column: mmc5.xlsx-h_all_v2022_1_Hs_symbols-Unnamed_1657
Genes (35): ACVR1B, AXIN1, CACNA1H, CD38, CDC42, ECE2, FOXQ1, IL27RA, KAT6A, KCNK17, KIAA0319, KMT2D, KSR1, LY86, MASTL, NCOR1, NMI, NSD2, NUAK2, PRKRA, SELENOO, SERPINB11, SHARPIN, SLC25A2, TCAP, TECPR2, TMEM203, TNFRSF11A, TOMM70, TOX2, TRIM51, TRIR, WNT9B, YARS1, ZBED1

Column: mmc5.xlsx-h_all_v2022_1_Hs_symbols-Unnamed_1658
Genes (35): ARHGEF1, CACNA1G, CAMK2G, CD34, CD4, CDYL, CHRFAM7A, DDX50, DOP1B, DPF1, EEF1E1, EOMES, ERMP1, FGF18, H4C8, HOMER2, ITGA8, KDM7A, LRIG2, MFN2, NFKBID, PDXK, PLA2G6, PRPF18, RAB11FIP3, RP1L1, STK16, TSC22D1, USP8, WASHC5, WNT3A, WNT5A, WT1, ZFYVE19, ZNF516

Column: mmc5.xlsx-h_all_v2022_1_Hs_symbols-Unnamed_1659
Genes (34): AHNAK, AP5Z1, ATG5, BSN, CAV3, CD3E, CDH1, CDY2A, DCLK1, DENR, EXOG, FZD1, GDF5, H4C2, HMGA2, HOMER1, IKBKG, IL17RC, KAT2B, LMLN, MAEL, MAGI2, MKNK1, NMI, PLA2G10, RAB1B, SAFB2, SAP30, STBD1, TJP2, USP34, VPS4B, WDR76, XBP1

Column: mmc5.xlsx-h_all_v2022_1_Hs_symbols-Unnamed_1660
Genes (35): AJUBA, ALDH1A2, ALX1, AMMECR1, AQP10, BAG5, CAPN2, CAV3, CLSTN3, CNOT9, CYP7B1, DNAJB14, ERI3, FGF17, FZD4, GCM1, ITM2B, KCNE2, KHSRP, KIF18A, MAPK8IP1, MVB12B, NLRP12, PARP9, PCBD2, PLPPR4, RAB29, RABGAP1L, RASAL2, SEMA7A, TNFSF11, XDH, XPR1, XRCC5, ZNF432

Column: mmc5.xlsx-h_all_v2022_1_Hs_symbols-Unnamed_1661
Genes (34): ACAD11, ACTL6A, ACTN4, APLN, ARHGAP44, BAG4, BAIAP3, CAMK1, CDC25C, DDX54, EIF2AK3, FGF16, FIG4, FZD7, GSTO1, H4C5, HAND2, KBTBD6, LSM10, MKKS, MTDH, MYADM, ONECUT2, PLPP3, RBM10, RMI1, RNF185, SLC25A12, SNPH, ST18, TRIM52, TRPA1, XK, YES1

Column: mmc5.xlsx-h_all_v2022_1_Hs_symbols-Unnamed_1662
Genes (33): ACVR1, ADGRE5, AKAP6, BAG3, CAPN3, CCNF, CDC20, CDK13, CDK5R2, DPF3, FOXRED2, GFI1B, H4C13, HAVCR2, HOMER2, IQGAP1, ITM2A, MAP3K13, NEURL1, PER2, PKP4, PLA2G4C, RPH3AL, RUVBL1, SEC16A, SECISBP2, SYN3, TRIM5, USP15, VAPA, XRCC2, ZAP70, ZNF646

Column: mmc5.xlsx-h_all_v2022_1_Hs_symbols-Unnamed_1663
Genes (34): AGBL4, ARHGAP44, ARHGEF2, BARX2, BCAR1, CAMK1, CASP8AP2, CBFA2T3, CCKBR, CD34, CEMP1, CHRNA6, EIF4A3, F2RL3, FAR1, GTPBP6, H4C7, HOMER1, LITAF, LRAT, MFN2, NOC4L, NRP2, PIF1, PLPP1, PSMG1, ROCK2, RSAD2, SF3B5, TAF15, TRIM25, TRRAP, UBE3B, ZNF536

Column: mmc5.xlsx-h_all_v2022_1_Hs_symbols-Unnamed_1664
Genes (34): BABAM2, CAST, CD34, CD36, CD3E, CD6, CDC123, EAF1, EIF4E2, GDF15, INO80B, KCNH7, KIF14, MARVELD3, METTL16, MRI1, NRP1, PAPLN, PLPP2, RAB2B, RHNO1, RIMS3, RNF10, RUNX3, SCO2, SMC1A, TDRD3, TP63, TRIM26, TUBGCP6, VCPIP1, WASL, YY1, ZSCAN12

Column: mmc5.xlsx-h_all_v2022_1_Hs_symbols-Unnamed_1665
Genes (33): AKAP6, ALKBH7, AXIN1, BAG5, CCN4, CCNB3, CD40, CDC7, CHMP4C, CSRNP2, DDX21, FASTKD3, FBXL20, H4C14, IQSEC1, KMT2B, LAMTOR3, LDLRAD4, LMO4, MVP, NOL3, NR4A3, PLPP3, RASL10B, ROCK2, SCARB1, SKAP1, SOX7, SPHK1, TSPAN18, WNT3A, ZEB2, ZP3

Column: mmc5.xlsx-h_all_v2022_1_Hs_symbols-Unnamed_1666
Genes (33): ALKBH1, ATG5, BAP1, BCL2L12, C2CD2L, CARS1, CCDC86, CD36, CD4, CD40LG, COQ5, DNAH17, EIF4EBP3, H2AB3, HDAC4, HELZ2, HPS4, IKBKG, KRIT1, LITAF, LRRC8E, LRRCC1, MFHAS1, NLRP12, NR1D1, NR1H4, RSPRY1, SLC25A14, SOCS1, TRIM8, WDR1, ZFP36, ZYX

Column: mmc5.xlsx-h_all_v2022_1_Hs_symbols-Unnamed_1667
Genes (33): AKAP12, AURKB, CCK, CCNA2, CEP295, CNOT12, DEK, DNAJC30, EIF3A, FZD9, GDF15, GDF3, IFITM1, KCNK17, LRP8, MAGED1, MAGI2, MAPKAPK2, MPZL1, NAPSA, NUP153, PDE5A, RAB33B, SLC23A2, SSNA1, SYT12, TFAP2D, UBE3D, ZC3H12A, ZIC3, ZMIZ2, ZNF611, ZNF623

Column: mmc5.xlsx-h_all_v2022_1_Hs_symbols-Unnamed_1668
Genes (33): AP3B1, CA2, CASP1, CCNB1, CD36, CD38, CD44, CDC14B, CDK5R1, CLOCK, CTC1, DHX58, DOP1B, DYNLL1, EIF3A, EIF3B, FCHSD2, GRWD1, H2BC12, KATNAL2, LAPTM5, MAP3K13, MED12, MTDH, NR0B2, PAGE4, PARP9, SEC16B, TIFA, UNC5A, WFDC8, ZEB2, ZNF239

Column: mmc5.xlsx-h_all_v2022_1_Hs_symbols-Unnamed_1669
Genes (33): AKAP4, BPIFB1, BRSK2, CA9, CDC14A, CDC42, CDH1, CST7, DDX59, DPF1, EIF3B, EIF3C, FXR2, H6PD, MAD1L1, MIDN, NOL12, PLPPR4, PXDN, RHBDL1, SCARB1, SLC24A1, SLC25A31, SOAT2, SOX13, TFAP2D, THOC5, TIMELESS, TNKS, TRAF4, TTI2, VAPA, ZBTB24

Column: mmc5.xlsx-h_all_v2022_1_Hs_symbols-Unnamed_1670
Genes (32): BCAR1, CACNB3, CASP2, CCKAR, CD14, CD38, CDH1, CDK10, CHST1, DDX21, EIF3C, EIF3D, GNPAT, HAP1, IRS2, KHSRP, MAD2L1BP, MORF4L2, PHOX2B, PRRC2A, PSAPL1, RNF34, RNF8, SETDB2, SLC4A7, STYXL2, SV2B, TM4SF5, UCK1, ZNF484, ZNF518A, ZNF93

Column: mmc5.xlsx-h_all_v2022_1_Hs_symbols-Unnamed_1671
Genes (31): ACVR2A, BAG3, C1orf35, CACNB4, CARD11, CASK, CBL, CD44, CDC5L, DLG5, EIF3D, EIF3F, FNIP1, HIP1R, KLF16, LDB1, MBD2, MS4A1, MUS81, NCOA3, NR1D1, PKD2L1, RASSF5, SELENOO, SLC4A8, SV2A, SYT8, TAF3, THOC5, TRIM5, ZBTB16

Column: mmc5.xlsx-h_all_v2022_1_Hs_symbols-Unnamed_1672
Genes (30): AKAP12, ARHGEF7, BCL2L12, CARTPT, CCRL2, CD4, CDC20, DYRK2, EIF3F, EIF3G, F2RL3, FAAP100, IL1R2, KDM4A, MADD, MFHAS1, MIXL1, NRIP1, OTULIN, RBM42, RPH3AL, RPS6KL1, SKAP2, SLC4A4, STK16, VAMP3, ZBTB17, ZBTB39, ZCCHC3, ZNF254

Column: mmc5.xlsx-h_all_v2022_1_Hs_symbols-Unnamed_1673
Genes (31): ACSS1, ACTL6A, APOL1, ARID1A, BECN1, BMP15, CASP3, CAV2, CCND2, CD38, CD47, CIRSR, CXCR4, DDX39B, EIF3G, EIF3H, ELL3, HASPIN, LACRT, NCOR2, PCBD2, RAB9A, RAPGEF2, RHBDL1, RIOK1, RNF10, SMG7, SPHK1, TAAR5, TIFA, VEZF1

Column: mmc5.xlsx-h_all_v2022_1_Hs_symbols-Unnamed_1674
Genes (31): ACTL6A, ADIPOQ, AP3B1, BAG3, C19orf12, CBLB, CCND3, CEP63, CYTH3, EIF3H, EIF3I, FZD5, GNA14, GPRC5A, HERPUD1, KCNH7, LGI1, LONP2, MACROH2A1, MED12, NCOR1, RUNX2, SGPL1, SPRTN, THOC6, TPST2, TRRAP, UBA3, WDR75, ZBED4, ZFAND5

Column: mmc5.xlsx-h_all_v2022_1_Hs_symbols-Unnamed_1675
Genes (31): ATAD3B, AURKB, CACNA1S, CASP4, CD74, CLIC3, CYTH2, EDEM3, EIF3I, EIF3J, EOMES, FCN3, GTF2IRD1, KRIT1, MAPKAPK3, MARCO, NCOR2, NELFE, NR1H4, PLAA, PTGES, RUVBL1, SCRN2, SLC7A7, SOX14, TELO2, TNFSF11, TPST1, UTP15, WNT3A, ZNF592

Column: mmc5.xlsx-h_all_v2022_1_Hs_symbols-Unnamed_1676
Genes (31): BRSK2, CCNE1, CDC6, CDK13, CDK5RAP3, CLEC6A, COLEC11, CPNE3, CTR9, CYTH1, EIF3J, EIF4G3, GFI1B, HMGN5, HORMAD1, HYAL2, ITCH, KAT8, LUZP1, MTDH, NR1D1, NT5C1A, RAB34, RAB3D, RBX1, RGS6, RUVBL1, SEMA3E, SLC7A6, TSLP, ZFAND2A

Column: mmc5.xlsx-h_all_v2022_1_Hs_symbols-Unnamed_1677
Genes (31): ARID5B, ARNT2, ATP6V1G1, CACNA1I, CD80, CDC42, CLOCK, CUEDC2, DDR1, DGAT2, EFHD1, GALNT4, GALP, HIP1R, ISG15, ITGB1BP1, KLF7, LPIN2, NKAP, RUNX3, SEC11C, SLC13A2, SLK, TCF7L1, TFAP2D, TNFSF18, TNK1, TTLL2, VAMP8, VAPA, ZRANB3

Column: mmc5.xlsx-h_all_v2022_1_Hs_symbols-Unnamed_1678
Genes (31): ACCS, ARMC10, B4GALT4, CD68, CD86, DLG5, FER1L5, FGFBP1, GPR37L1, HASPIN, MRPL24, MXD3, NLRC5, NPHS2, NR1D1, PDGFD, PHOX2B, PVRIG, RASSF2, RIPK1, RNF10, RUNX1, SAPCD2, SOX13, SYT7, TNFSF11, TNKS, UXT, VAMP4, ZNF592, ZNF598

Column: mmc5.xlsx-h_all_v2022_1_Hs_symbols-Unnamed_1679
Genes (30): ADGRG1, B4GALT3, BCLAF1, BECN1, BTG2, CASP5, CBS, CD40, CDH1, CDK13, CDK5R2, CHD6, CLDN1, DHX40, FNIP1, GORAB, KAT8, KLHL15, LACRT, MCEE, MCU, NCR1, NFE2L3, PLA2G4C, RAPGEF2, SCRT1, SPSB3, STK40, TRIM48, ZBTB40

Column: mmc5.xlsx-h_all_v2022_1_Hs_symbols-Unnamed_1680
Genes (31): ABHD1, ADAM9, B4GALT2, CD14, CD1A, CDC23, DHX58, EDEM1, EPC1, IL33, NCOR1, NME5, NOG, PAX8, PDE8B, PIP5K1A, PRDX6, RB1CC1, RFXANK, RPF2, SETD3, SLC12A6, SOCS5, SOX7, SRSF9, SYT7, TMEM250, TNFSF8, TUT7, WASL, ZBTB5

Column: mmc5.xlsx-h_all_v2022_1_Hs_symbols-Unnamed_1681
Genes (30): ACVR1B, AIM2, AIMP1, B3GALT4, CACNB4, CARTPT, CAT, CD59, CDCA7, CPEB4, DGAT1, FASTKD1, GPR55, HDAC9, LRSAM1, MAFB, MED10, NCOR2, PNPT1, POLR1B, RNASET2, SEMA5A, SPATA2, TNFRSF14, TNIP2, TP63, TSSK1B, UMODL1, USP14, ZMIZ2

Column: mmc5.xlsx-h_all_v2022_1_Hs_symbols-Unnamed_1682
Genes (30): ABCG1, B3GALNT1, CASP6, CD22, CDA, CDK1, CHD6, CLDN10, CXCR4, FCGR2C, FNIP1, GBF1, GPT2, LILRA6, LY86, MFHAS1, NAV3, OASL, PARP9, PHF14, PIP5K1B, PNPT1, POLDIP3, PRC1, RIPK2, SKAP1, THRAP3, USP6, YRDC, ZKSCAN3

Column: mmc5.xlsx-h_all_v2022_1_Hs_symbols-Unnamed_1683
Genes (30): AOC3, ASH2L, B3GALT2, BAG6, CD1C, CRADD, CTR9, DEPDC5, FZD5, GPAA1, IL27RA, ING5, MED12, MELK, NAV1, OGT, PIP4K2B, PRKRIP1, RIOK3, RNF40, RUNX3, SEL1L2, SETD3, STK40, TAOK2, TESMIN, TFAP2D, TIFA, UNC119, USP2

Column: mmc5.xlsx-h_all_v2022_1_Hs_symbols-Unnamed_1684
Genes (30): ATG5, B3GALT1, BMERB1, CD1D, CDK1, CLDN1, FOSL1, GINS4, ISG15, ITGB1BP1, LRRC14, MED10, NCOA1, NOL9, NR1I3, POFUT3, PPM1F, RAB11A, RIPK1, RPL23, SEMA3B, SOCS1, TM2D1, TMEM43, TNFRSF18, TOMM70, TSSK6, USP10, USP6, ZNF484

Column: mmc5.xlsx-h_all_v2022_1_Hs_symbols-Unnamed_1685
Genes (30): ADTRP, AREL1, BRIP1, C2CD5, CBFB, CCNK, CRELD1, HRK, IQCB1, KLF16, LIMD1, LST1, NR1H4, PHF14, PLA2G6, PNPT1, PYGO2, RGN, ROCK2, SHKBP1, SLC16A6, SLF1, TNFRSF11A, TPTE2, UBXN6, UQCC2, USP8, VAMP8, VGLL4, ZNF768

Column: mmc5.xlsx-h_all_v2022_1_Hs_symbols-Unnamed_1686
Genes (30): ATP5MK, BECN1, CD36, CDKL1, CYBC1, DERL3, DPP9, EEPD1, EPM2AIP1, FADD, FTO, GPAA1, GPR37L1, HERPUD1, IFI27L2, IL33, ING5, KDM4A, LIN28A, MFN2, MIXL1, NR1D2, OBSCN, PYM1, SLC16A5, SLIT2, TNFRSF10B, TNFSF18, TNKS, ZNF516

Column: mmc5.xlsx-h_all_v2022_1_Hs_symbols-Unnamed_1687
Genes (30): ABHD14B, ACVR1, ADAMTSL2, ADGRG1, BANF1, C2CD2L, CBS, DMTF1, DNAJA3, DUSP16, HYAL2, KATNAL1, KCNQ4, KIF14, KREMEN1, MARCO, NR0B2, NSUN7, PHF6, RGN, SLC16A4, SLC25A44, SNAP23, SOX14, STX8, TBCK, TFEB, TNFRSF10A, VGLL4, WDR77

Column: mmc5.xlsx-h_all_v2022_1_Hs_symbols-Unnamed_1688
Genes (28): ACTN1, CASP7, CD14, CD74, CROCC, DYRK4, FA2H, GINS4, HPDL, HYAL2, IQGAP1, KL, MTA1, NAPG, PABPC4, PHLDB2, RAPGEF2, SCARB1, SETD7, SLC16A3, SLC23A2, TBX19, TEFM, TOMM70, ULBP3, ULK1, UXT, ZBED3

Column: mmc5.xlsx-h_all_v2022_1_Hs_symbols-Unnamed_1689
Genes (28): ARHGAP18, CBR4, CDC34, CH25H, EMILIN2, FBXL15, FXR1, GPR55, HDAC3, HERPUD1, LATS1, LLPH, MUL1, NAPA, P2RX6, PNPT1, PUM1, RGN, SCARB2, SEMA3E, SESTD1, SNIP1, TBC1D4, TNK1, TRIM24, UTF1, ZIC4, ZRANB3

Column: mmc5.xlsx-h_all_v2022_1_Hs_symbols-Unnamed_1690
Genes (29): ACVR2B, CCNK, CCRL2, CD1E, CD74, CDC6, DCAF1, DDI2, EDF1, GPRASP1, IRX3, KAT2B, LITAF, MTERF1, NHERF1, NMI, NR1H4, PARP10, PCGF5, PDCD5, RAB6C, RIOK3, SRPX, SUCLA2, TIPE2, TMEM67, TRADD, YEATS4, ZNF394

Column: mmc5.xlsx-h_all_v2022_1_Hs_symbols-Unnamed_1691
Genes (28): ACTN2, ADIPOQ, ARL6, CD1D, CDK5R1, CDKL1, DPM1, HDAC9, HMGA2, IRX1, KCNQ4, MACIR, MFSD2A, NCK2, NR0B2, PLEKHN1, PTCD2, RHBDF2, RIPK1, SART3, SLC23A2, SNX4, SYNGR3, TMEM259, VAMP3, VPS4B, ZNF536, ZNF644

Column: mmc5.xlsx-h_all_v2022_1_Hs_symbols-Unnamed_1692
Genes (28): AIFM1, AIFM2, BRMS1L, CALB1, CALR, CD2, CD27, CXCL14, DPM2, FGF18, FGF19, HDAC9, HGS, KAT8, LIN7A, MAML2, NLRC5, NLRX1, PDCD5, PER2, RIPK1, RIPK2, RIPOR2, SEMA5A, SLTM, TAOK2, UXT, ZNF536

Column: mmc5.xlsx-h_all_v2022_1_Hs_symbols-Unnamed_1693
Genes (27): ADAM15, ALG13, ARID5B, CASP8, CDC123, CDK5R1, CHD6, CLEC6A, CPLANE2, DERL3, DOT1L, DPF3, FADD, FGF17, GMPS, HDAC4, HGS, KNSTRN, NR1D1, NR1H4, PKDCC, RASSF2, RPL23, SLC35B4, SLC6A5, THOC3, VTCN1

Column: mmc5.xlsx-h_all_v2022_1_Hs_symbols-Unnamed_1694
Genes (28): ACTN2, ALDH1A2, ALKBH1, BCLAF1, CCS, CD28, CD40, CPSF7, DYRK2, EIF4A3, FGF16, GSDMD, GTF2IRD2, MYOCD, NEURL1, NPRL3, PARG, PDCD5, POMK, RSAD2, SLC28A2, SPAG9, SPHK1, TM9SF4, TNFRSF14, USP42, ZBED2, ZBED3

Column: mmc5.xlsx-h_all_v2022_1_Hs_symbols-Unnamed_1695
Genes (28): APOBEC3B, ARTN, ATP13A4, ATP23, CD3E, CDC16, CDC73, CDH1, EFCAB7, EIF4A3, EVA1A, GRAP2, IP6K1, IQGAP1, KL, LDB1, LIPF, PCGF5, RASL10B, RB1CC1, RIPK2, SETD3, SLC28A1, SLC7A5, SYNJ1, TRIM24, ZC3H14, ZDHHC11

Column: mmc5.xlsx-h_all_v2022_1_Hs_symbols-Unnamed_1696
Genes (28): AKAP12, ARHGAP29, BTNL8, CAMKK1, CASP9, CDC123, FADD, GALR2, HM13, KCNAB2, KIAA0319, NHERF1, NIFK, NRP1, OSMR, PER2, PLEKHM1, PLXNA4, PSTPIP2, RNF185, RPP21, SLC12A6, SYT12, TMEM231, ZC3H8, ZEB2, ZNF541, ZPR1

Column: mmc5.xlsx-h_all_v2022_1_Hs_symbols-Unnamed_1697
Genes (27): ADIPOQ, ARHGAP12, ARHGEF2, ARHGEF7, ATAD5, CCNK, CD3E, CD47, DDO, FOXN1, HEPH, HGS, LRIG2, MCU, MED10, MRM1, NAE1, NDUFAF2, NOA1, SLX4, SNAP23, SOCS2, ST3GAL5, TCTN1, TMEM117, TMX1, ZBTB39

Column: mmc5.xlsx-h_all_v2022_1_Hs_symbols-Unnamed_1698
Genes (26): AKIRIN1, BOC, C2CD2L, CCNA2, CD86, CDC123, CYP4F2, HDAC3, KCNAB3, MAGI2, MARVELD3, MCM3AP, NDEL1, NEMF, NKX6-2, NOL10, NRXN1, PAN2, RIOK3, STARD13, STK24, TNIP3, TRAF4, TRAF7, ZNF282, ZNF594

Column: mmc5.xlsx-h_all_v2022_1_Hs_symbols-Unnamed_1699
Genes (27): AIMP2, ARHGAP44, ATCAY, CARMIL3, CCNA1, CD27, CD3G, CD4, CLPB, ESRP2, ISG15, KAT2B, KRIT1, KSR1, MAP4K4, MCM8, NOLC1, NR4A3, NTPCR, RHBDD1, SPHK1, TEAD2, TNFRSF11A, UBAP2L, UBXN11, ZBTB5, ZNF397

Column: mmc5.xlsx-h_all_v2022_1_Hs_symbols-Unnamed_1700
Genes (27): ACBD6, AFAP1L2, BICC1, CCNB1, CD6, CHST1, CLDN1, CLEC6A, DCTN5, EIF2AK3, EIF2S2, IKBKE, KAT2B, LPAR2, MAFB, MAP1LC3B, MFN2, NOLC1, NR0B2, NR1I2, PCSK7, SGPL1, SV2A, TBL1XR1, TCHP, TNFRSF10B, ZC3H12A

Column: mmc5.xlsx-h_all_v2022_1_Hs_symbols-Unnamed_1701
Genes (27): ACVRL1, AGPS, ARHGAP25, ATP2C2, BCL10, CCDC92, CDK5R1, CTR9, EIF2B4, GFM2, HOMER3, HTR3B, IL18RAP, LDB1, LDB2, LRAT, MAGEC1, NLRP12, NOA1, NUAK2, PALB2, RPF1, SCGB3A1, SUPT3H, TIMELESS, ZBED3, ZC3H8

Column: mmc5.xlsx-h_all_v2022_1_Hs_symbols-Unnamed_1702
Genes (27): ALPK1, APLN, CCNC, CD28, CD58, CHMP7, DLG5, E2F8, EIF2B3, FGF19, GLYR1, HOMER2, HOPX, IL33, IL36R, MBD2, MFN2, OSMR, RAB11B, SEH1L, SLC45A3, SOAT2, STK24, THOC7, USP15, UTF1, WHR1

Column: mmc5.xlsx-h_all_v2022_1_Hs_symbols-Unnamed_1703
Genes (27): APOL1, CACNA2D2, CCDC62, CCPG1, CD5L, CD68, CD80, DPF1, EIF2B2, HAND2, IL18R1, LDB1, MAFB, MVP, NR1I3, PER2, PHOX2B, RAD54L, RHOXF2, SLC24A1, TASL, TMSB4Y, WASF1, ZC3H12A, ZDHHC16, ZNF528, ZNF750

Column: mmc5.xlsx-h_all_v2022_1_Hs_symbols-Unnamed_1704
Genes (27): ACVR1B, AIMP1, AKAP7, BANF1, CAPN13, CCKBR, CCND2, CD86, CDC34, CHAF1B, DEGS1, DYRK3, EDC3, EIF2B5, FASTKD4, FOXN1, FZD3, GLIS2, H3C7, ING5, MAML2, MED13, N4BP1, NR1H4, SLC16A7, SQSTM1, ULBP2

Column: mmc5.xlsx-h_all_v2022_1_Hs_symbols-Unnamed_1705
Genes (26): AKAP6, BRSK1, CANX, CD84, CDK5R2, EIF2S2, FMNL3, H2BC11, ITGB1BP1, KCNAB3, KMO, MAP4K4, MIEN1, MYH14, NAA15, NOG, NR1D2, NR1H4, PUM1, SMARCA5, SPHK1, TMEM129, ULBP1, ZBTB37, ZNF333, ZPR1

Column: mmc5.xlsx-h_all_v2022_1_Hs_symbols-Unnamed_1706
Genes (26): ARMC5, BTRC, BUD31, CASP10, CASP8AP2, CCN4, CD74, CPEB4, CREB3L3, CRLF1, DYRK2, H1-10, KYNU, LCOR, LY86, NR1D2, PTTG1, REEP6, RGN, RNF39, ROCK2, SLC33A1, SMC1A, SQSTM1, YARS1, ZGPAT

Column: mmc5.xlsx-h_all_v2022_1_Hs_symbols-Unnamed_1707
Genes (26): ACVR2A, AIMP1, CAPN3, CCNA2, CCND3, CD14, CD81, GAL3ST3, HOMER1, KLF11, MAP3K21, MAPK8IP1, PDCD1LG2, PDCD2L, PDLIM1, PDXK, PRP4K, PSRC1, PTCD2, PUS1, RBX1, SLC12A6, SPSB4, VNN1, WASL, ZNF527

Column: mmc5.xlsx-h_all_v2022_1_Hs_symbols-Unnamed_1708
Genes (26): ACTN3, ARID1A, ATG16L2, BCL10, CAV1, CD19, CD276, CD36, CD4, CHMP4C, DHX16, HAND2, ITGB1BP1, MMRN2, NAA38, NEURL1, NKX6-2, OGT, PABPC1L, PTBP3, SPHK1, TBKBP1, TEAD2, THOC1, WASL, WNT3A

Column: mmc5.xlsx-h_all_v2022_1_Hs_symbols-Unnamed_1709
Genes (25): AKAP5, AKAP6, BCL7C, CASK, CCNA2, CCNC, COA8, DCLK1, JHY, KIF2B, MATR3, MCM8, MPV17L2, MS4A1, NAV3, PLOD3, PLXNA4, PRR3, PRR7, RSPH1, SCO2, TRIM4, TRRAP, UBE2L6, ZC3H8

Column: mmc5.xlsx-h_all_v2022_1_Hs_symbols-Unnamed_1710
Genes (24): ABHD14B, ACSS1, AKR7A2, AKT1S1, ATXN3L, AXIN1, BCL10, BCL7B, CCNA1, CD5, DPH6, FCHSD1, FOXH1, GLYR1, IST1, KCNG4, LMLN, MAGED1, NANOG, NDFIP1, NEXN, ROCK2, THUMPD2, ZNF559

Column: mmc5.xlsx-h_all_v2022_1_Hs_symbols-Unnamed_1711
Genes (24): ARRDC1, AXIN2, CCNB1, CCNE1, CD9, CDK1, HES7, HS6ST2, KCNB2, KHDC1, KYNU, MAPK8IP1, NLRP12, NSMAF, PAGE4, PDZD7, PHOX2B, RHOXF2, SCARF1, SEC16B, TTF2, XPR1, ZBP1, ZNF496

Column: mmc5.xlsx-h_all_v2022_1_Hs_symbols-Unnamed_1712
Genes (24): AQP10, BCL10, CCNF, CD36, CDC7, COLEC12, FXR1, GPR37L1, H2BC11, HMGN3, LITAF, MBD2, MTSS2, MYADM, NCK2, PGBD1, RAX2, RPL14, SLC25A12, SMARCA5, SOCS6, TRIM14, TUBB6, WLS

Column: mmc5.xlsx-h_all_v2022_1_Hs_symbols-Unnamed_1713
Genes (24): ACTN4, ADGRG1, AKAP5, CAMK4, CARD11, CCND2, CD22, CDC45, CDHR1, FOXN1, FUBP3, GADD45GIP1, GALR3, GDF15, GRHL2, KDM2B, MMP20, PLA2G4C, SAPCD2, SIGLEC10, TMSB10, TRIL, TRPA1, TTBK1

Column: mmc5.xlsx-h_all_v2022_1_Hs_symbols-Unnamed_1714
Genes (24): AP3D1, ARHGEF2, BMERB1, CD6, CDK5R2, CDKL2, DYRK3, EEF1E1, FKBP6, FZD1, KIF2B, KLF4, NFS1, PHF5A, PJA2, POF1B, RDH16, RPS6KA4, S1PR2, SLC4A8, SLC7A5, VAMP3, ZBP1, ZBTB37

Column: mmc5.xlsx-h_all_v2022_1_Hs_symbols-Unnamed_1715
Genes (24): ACVR1, BAG5, BTRC, CACNA2D4, CCND3, CFHR5, COPS2, FZD7, GPR50, KLF4, MAGED1, MARVELD3, PABPN1, PAPSS2, PLPP1, SMARCA5, SPATA22, SVEP1, SYVN1, TNFSF18, TOMM70, TRIM15, TRIM52, ZGPAT

Column: mmc5.xlsx-h_all_v2022_1_Hs_symbols-Unnamed_1716
Genes (24): BAG4, CADPS2, CALR, CASP1, CCNG1, CD22, CD8A, CREB3L3, DYRK2, FBXO38, G3BP2, GREB1L, KLF11, MYO18B, NOL3, PAPSS1, PGLYRP1, PLPP2, RPH3AL, RPUSD4, TPGS1, TRIP12, WASL, WNT3A

Column: mmc5.xlsx-h_all_v2022_1_Hs_symbols-Unnamed_1717
Genes (24): ADAMTS3, ANP32A, CCNE1, CCNG2, CD8B, CNOT8, DCLK1, ESRP2, GTPBP3, MEGF10, NFATC2IP, NR1D1, OGT, PLPP3, RAB9A, SF3B5, TAF1C, TNFSF18, TRIM11, TRIP4, USP15, WNT3A, ZNF594, ZNF598

Column: mmc5.xlsx-h_all_v2022_1_Hs_symbols-Unnamed_1718
Genes (23): ACVR1, BABAM2, CBX2, CDC42BPA, CLPB, CUL4A, EIF1AY, FGF19, GLP2R, INO80B, LITAF, MTA2, MVB12A, NHERF1, PDE8B, RPS6KA4, SEMA6D, SLC38A5, TAF15, TAF1B, TEAD2, TMEM250, ZNF341

Column: mmc5.xlsx-h_all_v2022_1_Hs_symbols-Unnamed_1719
Genes (23): ADIPOQ, ASMTL, ATOH8, CASP2, CCNF, CCNH, CD40, CD9, CRACR2A, CUL3, DLG5, GDF15, IL33, KMT5C, LACRT, NR1H4, RNF8, RPL23, SUPT3H, TDRD3, TRIM15, TRIM8, ZNF703

Column: mmc5.xlsx-h_all_v2022_1_Hs_symbols-Unnamed_1720
Genes (24): ADGRG1, BRSK2, CBFA2T3, CD38, FIZ1, FRAS1, HIP1R, LHX4, LIMD1, MAD2L1BP, MAP3K14, NOG, NUP153, PIGQ, PLAA, RAX2, RCC1L, SPZ1, TMUB1, TPTE2, TUBA1C, UBE4A, UNC93B1, ZC3H8

Column: mmc5.xlsx-h_all_v2022_1_Hs_symbols-Unnamed_1721
Genes (23): ACVR1, AIMP1, AKAP12, CASP3, CCDC62, CD14, CDC42, CER1, CERS5, CTC1, CUL2, DEFB126, EEF1E1, FBH1, FIP1L1, HSD17B6, LIPG, LONP1, MPND, PKD2L1, RNF8, SOCS3, TNFSF18

Column: mmc5.xlsx-h_all_v2022_1_Hs_symbols-Unnamed_1722
Genes (24): AKAP1, AKR1C3, ATAD1, ATOH8, ATP5IF1, BAG4, BAZ1B, CCM2, CD44, CH25H, COIL, CUL1, FBXO44, GGTLC2, GLIS2, GPR55, IFT74, ITGB1BP1, KALRN, KLHL13, LHX2, SEMA5A, THOC1, TOX2

Column: mmc5.xlsx-h_all_v2022_1_Hs_symbols-Unnamed_1723
Genes (24): ABCB11, BAZ1B, CARTPT, CASR, CDH1, CDKL2, CEP290, CNOT9, DNER, GDF3, GPR52, HES7, ITGA8, MADCAM1, MAP4K3, MYOCD, OTULIN, PARP9, SAMD1, SYTL4, TADA2B, THAP3, TRMT1L, UTP4

Column: mmc5.xlsx-h_all_v2022_1_Hs_symbols-Unnamed_1724
Genes (22): ACP4, ACVR1, ACVR2B, AKAP1, CCRL2, CD40, DERL3, DRC1, FIZ1, FUZ, IKBKG, KCNK6, KLF11, MASTL, MED30, NCOR1, NHERF1, PDE5A, SESN2, TLR10, TP53I13, ZNF347

Column: mmc5.xlsx-h_all_v2022_1_Hs_symbols-Unnamed_1725
Genes (23): ADIPOQ, AKAP12, ALDH4A1, ATG12, BMF, CARD6, CCNG1, CCNT1, CD19, CD9, FHOD3, GCM1, GSTO1, KDM2B, MACIR, MAEL, PLAA, RAB2B, REXO5, RHNO1, TM4SF5, TRAF4, TRIM56

Column: mmc5.xlsx-h_all_v2022_1_Hs_symbols-Unnamed_1726
Genes (23): ADGRG1, AIP, ARHGEF10, CAMP, CASP4, CD27, CD33, CD44, CD83, CIAO1, ENC1, INSM2, IRS2, KDM2B, MIDN, NEMF, PSTPIP1, PSTPIP2, RERG, SF3A2, SPG11, TICRR, YBX3

Column: mmc5.xlsx-h_all_v2022_1_Hs_symbols-Unnamed_1727
Genes (22): ATP5IF1, CAMK1, CARTPT, CCNT2, CREB3L3, DGKZ, DUOXA1, HAT1, HINT2, HOMER3, IKBKE, KDM5D, LACRT, LHX3, MS4A1, NEURL1, PSTPIP1, S1PR2, SLC4A4, TRIM56, UBA3, YPEL3

Column: mmc5.xlsx-h_all_v2022_1_Hs_symbols-Unnamed_1728
Genes (23): ACVRL1, ATG10, CAT, CCNG2, CCNT1, CPA5, DGAT1, DGKE, ELL3, EPX, FNIP1, GCM1, HDGFL2, HOMER2, KCNG4, KLF4, LRSAM1, MCU, MLIP, MTRFR, TRAF4, TRIM5, ZNF239

Column: mmc5.xlsx-h_all_v2022_1_Hs_symbols-Unnamed_1729
Genes (23): ASH2L, ASIC3, BARX2, BEX2, CCNH, CD28, CEP63, CLDN1, DGKD, DYSF, H2AC12, HOMER1, HTRA3, IGSF8, IKBKE, ISG20L2, ITCH, KNSTRN, LYRM7, MBTPS1, RALGPS1, RFT1, ZNF577

Column: mmc5.xlsx-h_all_v2022_1_Hs_symbols-Unnamed_1730
Genes (23): ABCC11, CBR1, COG7, COX19, EAF1, FNIP1, FTMT, GADD45GIP1, H2BC12, IL33, KCNB2, KLRC4, LAS1L, LDB2, MAP3K14, NME5, OGT, PICK1, SCUBE1, TAOK2, TMPRSS11D, TTI1, ZNF607

Column: mmc5.xlsx-h_all_v2022_1_Hs_symbols-Unnamed_1731
Genes (23): AKAP6, BARX2, CAMK1, CBS, CCNT2, CD63, CD80, CLDN1, DEPDC5, ECEL1, EOMES, GPR65, HACD1, IL33, LMO4, OLFM2, PDGFD, SLIRP, SOCS3, SPRTN, TPTE2, TRIM41, ZNF496

Column: mmc5.xlsx-h_all_v2022_1_Hs_symbols-Unnamed_1732
Genes (22): AIFM2, AIM2, ATG5, BRSK2, CANX, CD22, CER1, GGTLC1, H2BC8, HDAC10, HELZ2, MYLK2, PAXBP1, PIP4P1, PRC1, RAX2, TBX19, TTI1, USP14, VGLL4, WNT10A, ZFHX2

Column: mmc5.xlsx-h_all_v2022_1_Hs_symbols-Unnamed_1733
Genes (23): AKAP17A, AP3B1, BAZ1B, CABP1, CASP1, CD163, CD86, CSRP3, DIRAS3, DSEL, EIF2A, EIF2AK3, FAM53B, FBH1, FBP2, HELZ2, NMI, RAPGEF2, SLIT2, TBX18, TMSB4Y, TRIM52, TSPYL5

Column: mmc5.xlsx-h_all_v2022_1_Hs_symbols-Unnamed_1734
Genes (23): AKNA, ANGEL2, CCNT1, CD1D, CD36, CNOT12, CREB3L1, CYP7B1, DCLK3, DMAC1, FCRL4, FPGT, IMMP2L, ITGBL1, LARGE1, MAPKAPK5, NUP93, PUM1, RIOX2, ROCK2, SLC22A6, TMTC4, ZRSR2

Column: mmc5.xlsx-h_all_v2022_1_Hs_symbols-Unnamed_1735
Genes (23): DDX60L, GFM1, H2BC7, HERPUD1, ITGBL1, LBX2, MTA1, MTG1, MYOCD, NAPSA, NTN1, PKMYT1, RAPGEF2, RBM10, SART1, SCARB1, SLC44A4, SLC4A11, SPAG9, SUCLG2, THOC5, WDR73, ZNF514

Column: mmc5.xlsx-h_all_v2022_1_Hs_symbols-Unnamed_1736
Genes (23): AKAP5, ARHGAP18, CASK, CD2, CD74, ESAM, FGF23, H2BC6, KL, MAEL, PARP10, PDLIM1, PLA2G6, PSKH2, PSMF1, PUM1, SCRT2, SMC1A, SUCLG1, TP53INP1, UNC119, VAPA, ZNF622

Column: mmc5.xlsx-h_all_v2022_1_Hs_symbols-Unnamed_1737
Genes (23): ADAMTS4, ATG12, BHLHE40, BRIP1, CCNT2, CNOT9, COL18A1, H2BC10, H4C9, LATS1, MAPKAPK5, NHERF1, NOLC1, NOS1AP, NRXN3, RIMS2, SLC4A8, STK16, SUCLA2, TNFRSF8, TNS4, USP2, ZBTB45

Column: mmc5.xlsx-h_all_v2022_1_Hs_symbols-Unnamed_1738
Genes (22): ACTL6A, ADAMTS3, ADIPOQ, CAST, CD74, CDK10, GALR2, GPRC5A, H2BC4, KIFC2, KREMEN1, LNPK, METTL18, RELT, RNF185, RPH3AL, SEMA3E, SLC25A46, THOC5, TM9SF2, TNFSF8, ZSCAN10

Column: mmc5.xlsx-h_all_v2022_1_Hs_symbols-Unnamed_1739
Genes (23): ACVR1B, ADAMTS2, ARHGAP32, ATG4D, CARS1, CD33, DPM1, DYRK1B, H2BC21, HMGA2, NOS1AP, NRXN1, PAPSS2, PLAA, PRPF3, PXYLP1, RRP1, RSAD2, RUNX2, SRPX, STXBP5L, YARS1, ZNF341

Column: mmc5.xlsx-h_all_v2022_1_Hs_symbols-Unnamed_1740
Genes (23): ADAMTS1, AIFM1, ALX1, CD27, CD38, CD81, CHURC1, DPM2, GTPBP10, HAND2, MRRF, PAPSS1, PARP9, PDXK, PIK3R3, SEMA3E, SF3B5, SLC22A14, SLFN11, TNFSF11, ULK1, USP8, ZNF382

Column: mmc5.xlsx-h_all_v2022_1_Hs_symbols-Unnamed_1741
Genes (23): ACTL6A, ACVRL1, ATG12, ATOH8, CASP4, GCNT3, HS6ST1, IKBKG, IL27RA, INPP4B, LATS1, MAP3K6, MKNK1, NLRP12, NPEPPS, PMPCB, PUS7L, RIPOR2, RUVBL1, USP34, WNT5B, ZNF845, ZRANB3

Column: mmc5.xlsx-h_all_v2022_1_Hs_symbols-Unnamed_1742
Genes (23): ACVRL1, AIMP1, ARHGEF2, ATCAY, ATP23, ATRIP, CALR, CASK, CES2, CLSTN3, DDX59, DIRAS3, IL33R, JAM3, KLF7, LPXN, MAPK8IP1, NPEPPS, RUNX2, STARD8, TMEM67, VPS4B, ZNF587

Column: mmc5.xlsx-h_all_v2022_1_Hs_symbols-Unnamed_1743
Genes (23): ABRAXAS1, BAG4, CD28, CD81, CYP7B1, FIZ1, ITCH, KYAT1, LDB2, MAGED1, NEMF, NPRL3, OSMR, PIWIL1, PUS3, RASSF2, RUNX1, RUVBL1, SMC3, STK16, TTC5, VPS4B, YBX3

Column: mmc5.xlsx-h_all_v2022_1_Hs_symbols-Unnamed_1744
Genes (23): ADAMTS1, BAG3, BAG5, BCLAF1, BOD1, CASP6, CDK13, DDX21, DPH7, EPPK1, GMPS, GTPBP10, KLF7, LGALS12, LRRC4B, MTRFR, MYLK3, NTN1, PKMYT1, RASSF2, RNASEH2C, SGPP1, ZNF566

Column: mmc5.xlsx-h_all_v2022_1_Hs_symbols-Unnamed_1745
Genes (23): ACTL8, ARHGEF2, ASCC2, BAG2, BCLAF1, CBX4, CCNB2, CD38, CD3E, FCAMR, GIT2, H4C1, KAT2B, MARS2, MPND, PTGES, RFXANK, RUNX1, RUNX2, TMPRSS11D, TP53INP1, UNC119, ZBED1

Column: mmc5.xlsx-h_all_v2022_1_Hs_symbols-Unnamed_1746
Genes (22): ADCK2, AJUBA, ALDH1A2, API5, APOLD1, ATPAF2, B3GNT7, CCNE2, CHD6, CHST2, DDX21, EEF1E1, FADS2, H4C4, NR1D1, PLA2G6, RAB3D, RIMS3, RUVBL1, TP63, URB2, ZNF300
